Source: Rummagene, which extracts columns of genes from supplementary tables. Genes are given as human symbols even where the study used another organism, and not in the table's order.

Genes (7): DCC, CHD7, DUSP6, CUL4B, AXL, DCAF17, CCDC141
Column: Table_1.docx-1-ANOS1
Caption: events in genome (15). Targeted analysis of 36 genes associated with neuroendocrine tumors ( **Supplementary Table 1**)  Click here for additional data file

Genes (7): FGFR1, GLI2, FSHB, FGF17, FGF8, FEZF1, FLRT3
Column: Table_1.docx-1-DMXL2
Caption: events in genome (15). Targeted analysis of 36 genes associated with neuroendocrine tumors ( **Supplementary Table 1**)  Click here for additional data file

Genes (7): IGSF10, KISS1, GNRHR, KISS1R, HESX1, HS6ST1, IL17RD
Column: Table_1.docx-1-GNRH1
Caption: events in genome (15). Targeted analysis of 36 genes associated with neuroendocrine tumors ( **Supplementary Table 1**)  Click here for additional data file

Genes (7): LHB, LEPR, NR0B1, LHX4, LEP, LHX3, LHCGR
Column: Table_1.docx-1-KLB
Caption: events in genome (15). Targeted analysis of 36 genes associated with neuroendocrine tumors ( **Supplementary Table 1**)  Click here for additional data file

Genes (7): PLXNA3, PCSK1, PLXNA1, NSMF, NTN1, NRP2, OTUD4
Column: Table_1.docx-1-NRP1
Caption: events in genome (15). Targeted analysis of 36 genes associated with neuroendocrine tumors ( **Supplementary Table 1**)  Click here for additional data file

Genes (7): PROP1, PNPLA6, RNF216, POLR3B, PROKR2, PROK2, PTCH1
Column: Table_1.docx-1-PLXND1
Caption: events in genome (15). Targeted analysis of 36 genes associated with neuroendocrine tumors ( **Supplementary Table 1**)  Click here for additional data file

Genes (7): SEMA3E, SEMA7A, SEMA3F, SMCHD1, SLC29A3, SOX10, SEMA3G
Column: Table_1.docx-1-SEMA3A
Caption: events in genome (15). Targeted analysis of 36 genes associated with neuroendocrine tumors ( **Supplementary Table 1**)  Click here for additional data file

Genes (6): SPRY4, TACR3, TAC3, TUBB3, WDR11, SOX3
Column: Table_1.docx-1-SOX2
Caption: events in genome (15). Targeted analysis of 36 genes associated with neuroendocrine tumors ( **Supplementary Table 1**)  Click here for additional data file

Genes (40): CCKAR, AMH, BEGAIN, ASCL1, CACNA1B, BMP4, CADM2, CCDC28B, CCDC141, ALDH1A2, AMN1, ALX4, ANOS1, BCL11A, CCDC88C, ARL6, BEND6, BMP2, CCKBR, ANK1, CA10, B2M, AKAP4, BDNF, ASCC3, ARRB2, AKAP3, CDON, PALM2AKAP2, AXIN1, CDKN1C, AR, BBS1, BMP7, ARX, ALDH1A1, AMHR2, AXL, ALMS1, ARNT2
Column: Table_1.docx-2-AKAP1
Caption: events in genome (15). Targeted analysis of 36 genes associated with neuroendocrine tumors ( **Supplementary Table 1**)  Click here for additional data file

Genes (40): FGF13, CTBP2, EGFR, DMXL2, CLPP, FEZF1, FGF12, DRD1, CRTC1, FGF17, DET1, CXCR4, DNMT3B, EMX1, DCAF17, CXCL12, EGF, EMX2, DLX2, FGF1, FGF16, DHH, CPE, CRY1, DLGAP1, CNTN2, DLX1, FGF14, DRD2, FGF11, DLG2, SACK1B, FGF10, CUL4B, DLK1, DUSP6, CHD7, CRHR1, CYP19A1, DCC
Column: Table_1.docx-2-CHD4
Caption: events in genome (15). Targeted analysis of 36 genes associated with neuroendocrine tumors ( **Supplementary Table 1**)  Click here for additional data file

Genes (40): FGF6, FRS3, GDF1, GLI1, GALR2, FLRT3, GLI2, FGF9, GNRHR, FGF4, FGF3, FGF2, FGFR3, GALR3, FOXH1, GNAS, GAP43, FGF5, FGF21, GALR1, FOXG1, FGF7, GPX6, FGF19, FGFR1, FGF20, GABBR1, GLCE, GLI3, FSHB, GAB2, GPRC5B, FGF22, GRIA2, FSTL5, GNRH1, GABRA1, FGFR1OP2, GRIA1, FGF8
Column: Table_1.docx-2-FGF18
Caption: events in genome (15). Targeted analysis of 36 genes associated with neuroendocrine tumors ( **Supplementary Table 1**)  Click here for additional data file

Genes (40): GRIN3A, IRF2BPL, HESX1, GRIK3, HS6ST1, GRIK2, GRM1, HSH2D, JADE2, HTR1F, HAMP, IGSF10, GRM2, IGF1, HCRTR1, GRM3, JAG1, IFT57, IRX5, KCTD13, HFE, INSR, IL17RD, IRX3, KCTD11, IGF1R, KCNK9, GRIN1, GRM5, GRM7, GRIN2A, GRIN2B, GRIN2D, GRIK5, GRIN2C, GRIK1, GRIN3B, KDM6A, HJV, GRIA4
Column: Table_1.docx-2-GRIA3
Caption: events in genome (15). Targeted analysis of 36 genes associated with neuroendocrine tumors ( **Supplementary Table 1**)  Click here for additional data file

Genes (40): MEOX1, KLF12, LHB, NKX2-2, MAGEL2, LHCGR, MASTL, NCAM1, LATS1, LEF1, LHX5, LHX4, LGR4, NHLH2, MET, NKX6-2, KISS1, LHX1, KLB, KISS1R, MAP1A, NEUROD1, MCHR2, NHLH1, NODAL, MKRN3, NOS1, KMT2D, MAP2K5, LHX3, LHX6, LEP, NEUROG3, MAPK14, MC4R, NDNF, NDN, NEUROG2, NKX2-1, LEPR
Column: Table_1.docx-2-KDR
Caption: events in genome (15). Targeted analysis of 36 genes associated with neuroendocrine tumors ( **Supplementary Table 1**)  Click here for additional data file

Genes (40): PGM1, OLFM3, PALM2AKAP2, PDE3A, PLEKHA5, NPTXR, NR5A1, PLXNA2, PLCL1, PKNOX1, PCSK1, OFD1, PCDH7, NR3C1, NPBWR1, NTN1, PLPP4, NUCKS1, OTUD4, NPY1R, NRP2, OTP, NTRK2, PDGFRB, PCDH8, NSMF, PKNOX2, PAX6, PAX7, NRP1, OPRK1, NR0B1, OPRM1, OTX2, PLXNA1, OLFM2, PEX2, OPRD1, OR2K2, PIN1
Column: Table_1.docx-2-NOTCH1
Caption: events in genome (15). Targeted analysis of 36 genes associated with neuroendocrine tumors ( **Supplementary Table 1**)  Click here for additional data file

Genes (40): RAB3GAP2, RXRG, PTCH2, PROK2, RORA, POU5F1, RXRA, PTCH1, RAB18, PROKR2, PLXNB1, RD3, POU1F1, PRDM13, POU3F1, RAX, PTPRD, PROP1, ROBO1, RXRB, PNPLA6, RARA, POLR1C, RBM28, RARB, PTPRF, POLR3B, RNF144B, RAB3GAP1, RORB, POMC, PLXND1, POU3F2, ROBO2, PLXNA4, RNF216, PROKR1, RARG, RORC, POLR3A
Column: Table_1.docx-2-PLXNA3
Caption: events in genome (15). Targeted analysis of 36 genes associated with neuroendocrine tumors ( **Supplementary Table 1**)  Click here for additional data file

Genes (40): SPX, SEMA3E, SOX10, SIX3, SFRP1, SLC29A3, SEMA3F, SIN3A, SIM2, SPRY4, SLC40A1, SEC14L3, SEMA4D, SPRED3, SMCHD1, SF1, SEMA3C, SOX2, SIX6, SEMA3A, SEMA3G, SHH, SOX3, STIL, SPARCL1, SIM1, SFRP5, SEMA3B, SMAD5, STMN1, SRA1, SEC16B, SP8, SLIT2, SMIM20, SEMA3D, STK38L, SEC23IP, SMO, SEMA7A
Column: Table_1.docx-2-SCEL
Caption: events in genome (15). Targeted analysis of 36 genes associated with neuroendocrine tumors ( **Supplementary Table 1**)  Click here for additional data file

Genes (37): TLE4, WDR4, TCF12, WNT8B, TRAPPC9, TLE5, TACR3, TENM2, TBX6, TBC1D20, STXBP4, ZBTB35, SYCP2, VAX1, TAC3, TCF7, WDR11, TACR2, TGFB1, TMEM38B, TRPC6, STUB1, UBA7, TMEM108, TRIM37, TUBB3, WWP2, TSHZ1, TFR2, TACR1, TSPAN11, SUFU, TBCE, WNT11, TFAP4, TBX2, TAX1BP3
Column: Table_1.docx-2-STS
Caption: events in genome (15). Targeted analysis of 36 genes associated with neuroendocrine tumors ( **Supplementary Table 1**)  Click here for additional data file

Genes (21): ASPDH, CADPS2, ADD2, B4GALT6, ATP2B2, CFAP141, AMIGO2, ASXL2, CASK, AKAP3, ANTXR2, ARHGAP20, C20orf203, ANKFY1, C3orf52, ATP2A3, CALHM1, BDNF, ARHGAP29, BUB1, BIRC5
Column: Table_1.docx-3-ADAMTSL1
Caption: events in genome (15). Targeted analysis of 36 genes associated with neuroendocrine tumors ( **Supplementary Table 1**)  Click here for additional data file

Genes (21): CPN1, CCNG2, DAZAP2, CDCA5, CXCR2, CLTC, CDKN3, CCNF, CENPH, CENPA, CENPM, CXCR3, COLEC10, CTAG1A, CHRNA7, CKS2, CCNB2, CCNA1, CNKSR2, DAB1, CELA3A
Column: Table_1.docx-3-CCL3L3
Caption: events in genome (15). Targeted analysis of 36 genes associated with neuroendocrine tumors ( **Supplementary Table 1**)  Click here for additional data file

Genes (20): FOXM1, FAM91A1, DCAF4L2, GARIN2, FIBCD1, DOK6, FANCD2, DISC1, FAM20C, FANCA, SACK1A, G2E3, FBXL5, DEFA3, RUMY4, DLGAP5, EYS, EXD1, DHX15, EPHB1
Column: Table_1.docx-3-DCAF12L2
Caption: events in genome (15). Targeted analysis of 36 genes associated with neuroendocrine tumors ( **Supplementary Table 1**)  Click here for additional data file

Genes (21): HMGB4, HS3ST2, GPR17, GOLGA6A, HIGD1B, GTSE1, HMMR, HTR3D, INHBE, HAUS6, GRIP1, GPR6, HSD3B2, HJURP, GPR26, GLYATL3, GRIK2, IGFL3, GRM5, KIAA1958, GPR161
Column: Table_1.docx-3-GJA4
Caption: events in genome (15). Targeted analysis of 36 genes associated with neuroendocrine tumors ( **Supplementary Table 1**)  Click here for additional data file

Genes (20): LCE1B, KIF15, LYNX1, KIF21B, KIF20A, KLHL13, L1CAM, MAGEB2, MYBPC1, LRFN1, NCAPG, KIF26A, KIF23, KIF14, MTBP, MELK, MND1, MYO1D, KIF18A, KRT28
Column: Table_1.docx-3-KIF11
Caption: events in genome (15). Targeted analysis of 36 genes associated with neuroendocrine tumors ( **Supplementary Table 1**)  Click here for additional data file

Genes (21): OMP, POU3F2, PLCD4, NPVF, PF4, OR6T1, PBK, PLK1, NRG1, PNPLA7, PKLR, POLQ, POC1A, NUF2, OXR1, NLGN1, NXPH4, PARD6G, PLA2G2D, PAX4, NUSAP1
Column: Table_1.docx-3-NEK2
Caption: events in genome (15). Targeted analysis of 36 genes associated with neuroendocrine tumors ( **Supplementary Table 1**)  Click here for additional data file

Genes (21): PPBP, PRR11, RASSF3, POU3F4, RACGAP1, RGS5, PTP4A1, PPP4R4, RFC3, RFT1, PSG11, RCC1, RAD51, RASSF10, RAD21L1, PRC1, RBPJL, QSOX1, PSG5, PTTG2, PSTPIP2
Column: Table_1.docx-3-POU3F3
Caption: events in genome (15). Targeted analysis of 36 genes associated with neuroendocrine tumors ( **Supplementary Table 1**)  Click here for additional data file

Genes (21): SERINC2, SLC19A1, TLE4, SOX4, SEL1L, STMN1, SLC25A15, SPINK5, SPC25, SPC24, SLITRK6, TOP2A, SCEL, TMEM40, TAS2R7, SPEF2, SV2C, TPX2, SLC39A5, RUFY4, RYR2
Column: Table_1.docx-3-RNF215
Caption: events in genome (15). Targeted analysis of 36 genes associated with neuroendocrine tumors ( **Supplementary Table 1**)  Click here for additional data file

Genes (14): ZC3H12D, ZMAT3, ZSCAN12, TROAP, XKR6, VWF, UNC5D, TTK, TRIM24, YTHDF1, ZNF160, UNC13A, VWA1, ZSCAN2
Column: Table_1.docx-3-TRHDE
Caption: events in genome (15). Targeted analysis of 36 genes associated with neuroendocrine tumors ( **Supplementary Table 1**)  Click here for additional data file

Paper: PMC10642931
